Gene lists read by software from the paper's tables and supplementary files (Rummagene). Names were converted to human gene symbols, whatever the organism studied; row order is not kept.

Genes (12): ADAMTS13, CCL18, CLEC6A, FGF19, GAST, HGF, IGFBP7, IL36R, LTBR, PLA2G7, PLAUR, SCGB3A2
Column: Datasheet1.pdf-5-CCL11

Paper: PMC12892344
